Paper: PMC10849089
Source: Rummagene, which extracts columns of genes from supplementary tables. Genes are given as human symbols even where the study used another organism, and not in the table's order.

Column: Table_1.DOCX-0-Gene
Genes (12): CACNA1A, CDKL5, DEPDC5, GRIN2A, KCNQ2, NPRL3, PRRT2, SCN1A, SCN2A, SLC2A1, TSC2, UBE3A
